Paper: PMC6509587
Source: Rummagene, which extracts columns of genes from supplementary tables. Genes are given as human symbols even where the study used another organism, and not in the table's order.

Column: Data_Sheet_1.docx-0-Gene_name
Caption: RNA were assessed by absorbance spectrometry (260/280nm) using Nanodrop-2000 (Thermo). Primers were listed in **Supplementary Table 1**  Click here for additional data file
Genes (7): CXCL10, GAPDH, IFIT1, OAS1, PTPN1, PTPN11, SOCS1
